Paper: PMC7870861
Source: Rummagene, which extracts columns of genes from supplementary tables. Genes are given as human symbols even where the study used another organism, and not in the table's order.

Column: Table_1.docx-0-Target
Caption: reagent (Miltenyi Biotec) and stained with fluorochrome-coupled antibodies in Brilliant Stain Buffer (BD Horizon™). **SI Table 1**  Click here for additional data file
Genes (12): CCR6, CCR7, CD14, CD19, CD33, CD38, CD4, CD8A, CXCR3, IL7R, LILRA4, NCAM1
